Paper: PMC13737843
Gene lists read by software from the paper's tables and supplementary files (Rummagene). Names were converted to human gene symbols, whatever the organism studied; row order is not kept.

Column: v1.xml-Table_1-Gene_symbol
Genes (7): ITGA3, UPK3A, ITGB1, CARD8, NLRP3, UPK1A, GAPDH
